Gene lists read by software from the paper's tables and supplementary files (Rummagene). Names were converted to human gene symbols, whatever the organism studied; row order is not kept.

Genes (6): BCL2L13, SMURF1, BNIP3, NLRX1, FKBP8, FUNDC1
Column: OMCL2019-6387357.nxml--Receptor
Caption: that can interact directly with their countereceptors or ligands localized on endoplasmic reticulum membranes (**Table 2**)  Mitochondrial receptors and their ligands involved in the mitophagic processATG32NIX/BNIP3LBCL2L13FUNDC1CardiolipinPHB 2ParkinFKBP8SMURF1BNIP3NLRX1

Paper: PMC6532280
